Paper: PMC7437049
Source: Rummagene, which extracts columns of genes from supplementary tables. Genes are given as human symbols even where the study used another organism, and not in the table's order.

Column: 12916_2020_1686_MOESM1_ESM.xlsx-TS3-Unnamed_13; 12916_2020_1686_MOESM1_ESM.xlsx-TS4-Unnamed_10; 12916_2020_1686_MOESM1_ESM.xlsx-TS13-Unnamed_14; 12916_2020_1686_MOESM1_ESM.xlsx-TS15-Unnamed_14; 12916_2020_1686_MOESM1_ESM.xlsx-TS18-Unnamed_14
Caption: visit of the offspring took place using harmonized questionnaires and sampling protocols (n = **1**)  Additional file 1: Table S1. Years of enrollment in the cohort, years of HELIX vist and years when smoking was banned in each cohort (country). Table S2. Proteins targeted in each of the three Magnetic Human Luminex kits from Life Technologies. Table S3. Association of maternal smoking in pregnancy and child blood DNA methylation levels adjusted for global-SHS, ordered by chromosome position. Table S4. eQTM analyses: Association between child blood DNA methylation levels at 41 CpG sites vs. child blood expression levels of genes within ±500 kb, ordered by p-value. Table S5. Association between maternal smoking in pregnancy and child blood expression levels of top genes, ordered by p-value of sustained maternal smoking in pregnancy. Table S6. Association between maternal smoking in pregnancy and child blood expression levels of genes within ±500 kb, ordered by p-value of sustained- maternal smoking in pregnancy. Table S7. Association of maternal smoking in pregnancy and child molecular phenotypes adjusted for global-SHS. Table S8. Association of childhood SHS and child molecular phenotpyes adjusted for sustained maternal smoking in pregnancy. Table S9. Comparison of the association of own smoking in adults and SHS in children with serum metabolites, ordered by metabolite name. Table S10. Comparison of the association of own smoking in adults and SHS in children with blood miRNA expression, ordered by miRNA name. Table S11. Comparison of the association of own smoking in adults and SHS in children with blood gene expression, ordered by p-value in children (sustained maternal smoking in pregnancy). Table S12. Comparison of the association of own smoking in adults and SHS in children with blood DNA methylation, ordered by p-value in children (sustained maternal smoking in pregnancy). Table S13. Association of maternal smoking in pregnancy and child DNA methylation levels adjusted for home-SHS. Table S14. Association of maternal smoking in pregnancy and child molecular phenotypes adjusted for home-SHS. Table S15. Association of maternal smoking in pregnancy and child DNA methylation levels unadjusted for global-SHS. Table S16. Association of maternal smoking in pregnancy and child molecular phenotypes unadjusted for global-SHS. Table S17. Association of childhood SHS and child molecular phenotypes unadjusted for sustained maternal smoking in pregnancy. Table S18. Association of maternal smoking in pregnancy and child DNA methylation levels in European ancestry children adjusted for global-SHS. Table S19. Association of maternal smoking in pregnancy and child molecular phenotypes in European ancestry children adjusted for global-SHS. Table S20. Association of childhood SHS and child molecular phenotypes in European ancestry children adjusted for sustained maternal smoking in pregnancy
Genes (15): AHRR CYP1A1 GNG12 PRRT1 AGBL4 OLFM1 GFI1 MYO1G ZNF395 NDST4 RUNX1 RADIL CNTNAP2 FRMD4A FMN1

Column: 12916_2020_1686_MOESM1_ESM.xlsx-TS4-Unnamed_18; 12916_2020_1686_MOESM1_ESM.xlsx-TS7-Unnamed_16
Genes (145): RYR3 PNOC TNXB EHMT2 FCN2 C21orf140 MRPS9 ZNF395 NOTCH4 PPIA PBX2 PURB GPANK1 LCN1 CCM2 SCARA5 DDX56 WHR1 VARS1 CSNK2B CYP21A2 AP5Z1 HLA-DQA1 SLC9A3 VWA7 LY6G6C OBP2A UBL7 GFI1 MYO1G SKIC2 AUTS2 FCN1 CSK PLEKHG4B DIPK1A COL5A1 HLA-DRB4 EDC3 PRMT2IP FMN1 GPSM3 EPHX4 NACAD CLIC6 RAMP3 FRMD4A DDAH2 NEU1 CLIC1 ZDHHC11B KCNE1 NPC1L1 AGER SERBP1 CYP1A2 TRIP13 C4A POU3F3 SLC44A4 LRRC14B MMD2 HLA-DRA CFB ARHGAP11A GREM1 RADIL RPP25 SCAMP5 DIRAS3 TSBP1 LY6G5B ABHD16A MRPS2 EXTL3 BRD9 LSM2 GOLGA8N TMED4 DMRTA2 LY6G5C ELP3 PPCDC CEP72 FAM219B SDHA APOM AGPAT1 CYP11A1 CLK3 ATF6B WIPI2 COX5A SLC29A4 MPIG6B CYP1A1 BTBD8 GADD45A TPPP FZD3 C2 ULK3 AGBL4 SCAMP2 RCAN1 NUGGC ZDHHC11 FBXO16 FAM107B BTNL2 OGDH WLS PAEP HLA-DRB5 PRRT1 ZNF608 CNTNAP2 BAG6 GLMN ZMIZ2 SCG5 GNG12 EXOC3 ELAVL4 ARID3B DXO FOXK1 SEMA7A OLFM1 HLA-DRB1 GPR45 EVI5 MPI PPP1R26 ZBTB12 H2AZ2 NUDCD3 RPAP2 HSPA1A PAPOLB FKBPL CCDC127 NDST4 LY6G6D C6orf47

Column: 12916_2020_1686_MOESM1_ESM.xlsx-TS6-Unnamed_15
Genes (7): PCIF1 LZTS2 KDM4C CRIPTO FAM217A HSPBAP1 RAB3C
